Source: Rummagene, which extracts columns of genes from supplementary tables. Genes are given as human symbols even where the study used another organism, and not in the table's order.

Genes (194): ACAT2 AKR1C3 AKR1C4 ALDH2 APOF ARHGEF25 ATF6 B3GNT2 B4GALT7 BOC BOLA1 C1QTNF5 C4BPA C6 C7 C8G C9 CA6 CBL CBLN1 CCDC80 CD200R1 CD244 CD274 CD46 CD48 CD55 CD58 CFH CFHR1 CFHR2 CFHR3 CFHR4 CFHR5 CFL2 CLSTN1 CNTN1 CR1 CR2 CRAT CREB3L4 CRNN CST6 CTSB CTSD CTSE CTSF CTSH CTSS DARS2 DLK1 DLL4 DNAJC17 DNAJC27 DPP7 DTYMK ECM1 EFNA3 EGFLAM EIF1AD EPHA10 ERAP1 ERAP2 ERBB3 F13B FAM177A1 FAP FAS FCGR2A FCGR2B FCGR3A FCRLB FGF2 FJX1 FKBP1B FKBP2 GALNT16 GCA GCKR GDI2 GLB1 GLCE GM2A GNPDA1 GPX1 GRAMD1C GZMA H6PD HIBCH HINT1 HYAL1 IFNLR1 IGF2R IGSF3 IL12B IL15RA IL18R1 IL1R1 IL1R2 IL22 IL22RA2 IL2RA IL33R IL6R IL6ST IL7R INHBC INPP5B INSL5 ITIH2 ITIH5 ITLN1 ITPKA IVD KLB LEAP2 LIFR LIPN LRRC32 LY9 LYZ MAN1A2 MAN1C1 MAPKAPK2 MET METTL24 MMAB MMP19 MST1 MTHFS MYOC NDST1 NOTCH1 NUDT12 OLFML3 OSMR PAM PARK7 PCSK1 PDCD1LG2 PDGFRB PDLIM4 PEAR1 PGLYRP3 PGM2 PIGR PKLR PLXNC1 PMEL PMVK PRDX6 PSMB4 PTEN PTGFRN QSOX2 RBM17 RNASET2 RSPO1 RSPO3 S100A12 S100A14 S100A16 S100A2 S100A4 S100A6 S100A7 S100A9 SDSL SEMA4A SFTPD SH3GLB2 SLAMF6 SLAMF7 SPINT1 SPOCK3 STAT6 SYT11 TALDO1 TGFBR3 THBS3 TLL1 TNC TNFAIP3 TNFRSF17 TNFSF15 TNFSF8 TP53I3 TSTD1 TYRO3 UBLCP1 UGDH UGT1A1 UGT1A6 VWC2
Column: 41467_2023_38389_MOESM12_ESM.xlsx-Table10-Unnamed_9
Caption: Fgut, three in Faid and five in Falrg with PP4 ≥ 0.9 (Supplementary Data **10**)  Supplementary Data 10

Genes (275): ABCA7 ACAP1 ADAT1 ADCY3 ADCY7 AFF3 AHI1 AK3 ANKRD55 ANP32E ANXA6 AP2A1 APOBEC3G APOBEC3H ARID5B ARL17B ARPC3 ASB16 ASCL2 ATF4 ATF6 ATP5F1D BANF1 BATF3 BLK BRD7 C11orf21 C15orf61 C1QTNF6 C20orf204 CA6 CALM3 CAMK4 CAST CCDC69 CCDC88B CCR6 CD151 CD3E CD48 CD81 CD84 CDC42SE2 CDK5RAP3 CEBPG CENPM CENPW CFL2 CNN2 COQ5 CRHR1 CTLA4 CTSB CTSH CTSS CTSW CYLD D2HGDH DAP3 DBF4B DDX59 DDX6 DEMA1 DGKD DHX58 DNMT1 DRAP1 EFCAB13 EIF3G EIF5A ELP5 ENO1 EPHX4 ERAP1 ERAP2 ERMP1 ERP29 ETS1 EZR FAM117B FAM167A FAM174C FCER1G FCGR1A FCGR2A FCGR2B FCMR FCRLA FDFT1 FHL3 FIBP FIGNL1 FKRP FLVCR1 FUT2 GATC GBA1 GCHFR GDI2 GIT2 GLIS3 GLTP GM2A GNG8 GNGT2 GPN3 GPR18 GPX1 GPX4 GSDMA GSDMB GTPBP8 HEATR3 HELZ2 HINT1 HOXB2 HOXB4 HSD17B14 HVCN1 ICA1L ICAM3 ICAM4 IKBKE IKZF1 IL12RB2 IL18R1 IL18RAP IL24 IL4R IL6ST IL7R ING5 IP6K2 IRF1 IRF5 ITGA4 JAZF1 JUP KLHL20 KLHL5 KRT10 KRTCAP3 LAT LITAF LKAAEAR1 MEI1 MICALL1 MRPL10 MRPL4 MRPS21 MSRA MTFP1 MTNAP1 NAB1 NCF4 NDFIP1 NDUFA6 NDUFAF1 NDUFS2 NEIL2 NEU4 NFATC2IP NT5C3B OASL ORMDL3 OSBPL7 P2RY11 PARK7 PBXIP1 PDGFB PHYHD1 PLEKHH2 PLEKHO1 PLGRKT POLR2E POMC POP5 PPDPF PPIF PPIL2 PRDX5 PRDX6 PRELID1 PRPF6 PRR5L PTGER4 PTGIR PTPN2 RAB24 RAC2 RAPGEF6 RBM6 RDH5 REL RERE REV3L RGS14 RGS19 RHOC RICTOR RLN1 RMDN3 RMI2 RNASEH2C RNASET2 RNF145 RPH3A RPL3 RPRD2 RPS25 RPS26 RPS6KA2 RTKN2 S100A10 S100A11 S100A12 S100A13 S100A4 S100A8 S100A9 S1PR5 SAMD10 SANBR SCAMP3 SCRN2 SGF29 SHFL SKAP2 SLC22A5 SLC2A13 SLC2A4RG SLC44A2 SMARCE1 SMDT1 SNX11 SNX20 SPATA32 SPNS1 SPPL3 STMN3 SULT1A1 SYNGR1 TEF TENT4B THEM4 THRA TLR6 TMA7 TMEM156 TMEM256 TMEM9 TNFSF8 TNIP1 TNNI2 TNNT3 TPD52 TRAPPC4 TRMT112 TSLIG3B TSPAN32 TSPAN33 TSTD1 TUFM TXNDC11 UBASH3A UBE2L3 UCKL1 UQCRQ USF1 UTS2 WDR18 WDR6 ZC3H7A ZFP36L1 ZNF652
Column: 41467_2023_38389_MOESM10_ESM.xlsx-Table10-Unnamed_9
Caption: Fgut, 49 in Faid and 20 in Falrg with PP4 ≥ 0.9 (Supplementary Data **8**)  Supplementary Data 8

Genes (222): AAGAB ACAP1 ACTL9 ADCY3 ADCY7 ADO AFF3 AFF4 AHI1 ALDH2 AMT ANKRD55 AP4B1 ARID5B ASCC2 ASCL2 ASZ1 ATG16L1 ATP5F1D BACH2 BBS12 BCL2L11 BLTP1 C11orf21 C1QTNF6 C1orf141 CAMK4 CARD11 CARD9 CCL7 CCR4 CD101 CD200R1 CD226 CD28 CDKAL1 CEBPG CENPW CEP192 CEP43 CERKL CFL1 CIITA CLEC16A CLNK CREM CRNN CSDC2 CSF2RB CTLA4 CTRB2 CTSH CYLD DAW1 DCLRE1B DDX6 DENND1B DEXI DUSP5 ECM1 EFCAB13 EFEMP2 EGR2 EMSY ERAP2 ERMP1 ETS1 FAM167A FAM177A1 FASLG FCGR2A FCMR FLG FLI1 FOSL2 FUT2 GALC GATA3 GCA GLIS3 GNGT2 GVQW3 HIBCH HORMAD1 ICAM1 ICAM5 ID2 IFNG IGF2 IKZF1 IL12A IL12B IL12RB2 IL13 IL18RAP IL1R1 IL2 IL23R IL2RA IL2RB IL33R IL4R IL6R IL7R INAVA INPP5B INPP5D IRF4 IRF5 IRGM ITGB8 JAK2 JARID2 JAZF1 KPLCE KRI1 KRTAP5-6 LITAF LMAN2 LPP LRRC32 MAGI3 MAP3K8 MERTK MST1 MUC19 NDFIP1 NKD1 NKX2-3 NOD2 NRIP1 NUSAP1 OSMR P4HA2 P4HTM PAM PARK7 PBOV1 PDGFB PFKFB3 PGLYRP4 PHTF1 PLXNC1 POU3F1 PPP1R14B PRDM1 PRKCQ PRKD2 PRR5L PTGER4 PTPA PTPN2 RAB5B RASGRP1 RBM17 RERE REV3L RIIAD1 RMI2 RNLS RPAP2 RTEL1 RTL1 RTP5 RUNX3 SANBR SAXO6 SBNO2 SCAF11 SCAF8 SEPTIN8 SH2B3 SKAP2 SLAMF6 SLC22A5 SLC25A46 SLC39A11 SLC7A10 SMAD3 SMARCE1 SOX4 SPATA32 SPPL3 STAT3 STAT4 STAT5A STAT6 SULT1A2 SUOX SYNGR1 SYT6 TAGAP TATDN3 TCEA2 TDRKH TH THADA THBS3 THEM4 THEMIS TLE3 TLL1 TLR1 TMEM116 TMEM232 TNFAIP3 TNFSF18 TNFSF4 TNFSF8 TNIP1 TNPO3 TPRG1 TRIB1 TUFM TYK2 UBAC2 UBASH3A UBE2L3 ZBTB10 ZFP36L1 ZMIZ1 ZNF217
Column: 41467_2023_38389_MOESM6_ESM.xlsx-Table4-Unnamed_18; 41467_2023_38389_MOESM6_ESM.xlsx-Table4-Unnamed_19
Caption: removed genomic regions encompassing HLA genes. We identified 301 independent signals (Supplementary Data 3, **4**)  Supplementary Data 4

Genes (41): ADCY7 AHI1 ANKRD55 BLK BRD7 CALM3 CCDC88B CD48 CENPW CTLA4 CTSH CYLD ERAP2 FAM167A FKRP FUT2 GBA1 GPX4 IL4R IL6ST ITGA4 LITAF LKAAEAR1 MRPS21 PTGER4 RAC2 RERE RGS14 RGS19 SGF29 SKAP2 STMN3 SULT1A1 SYNGR1 TENT4B TNFSF8 TUFM UBASH3A UBE2L3 UQCRQ ZFP36L1
Column: 41467_2023_38389_MOESM11_ESM.xlsx-Table9-Unnamed_5
Caption: with factor-associated loci using the Bayesian framework coloc27. We identified 46 colocalizations in Fgut, 4**9**  Supplementary Data 9

Genes (13): ARHGEF25 CRAT CTSH ECM1 ERAP2 FKBP1B IL2RA IL6R LRRC32 MST1 SFTPD TNFAIP3 TNFSF15
Column: 41467_2023_38389_MOESM13_ESM.xlsx-Table11-Unnamed_5
Caption: protein level predicts increased disease risk, we used MR (Supplementary Fig. 7a, Supplementary Data **11**)  Supplementary Data 11

Paper: PMC10182075
